Gene lists read by software from the paper's tables and supplementary files (Rummagene). Names were converted to human gene symbols, whatever the organism studied; row order is not kept.

Genes (12): IMP3 CEBPG TATDN2 YIF1A HYOU1 MTHFD2 POP4 ZBTB17 KDELR3 PREB SRPRB PDIA6
Column: DataSheet1.docx-1-id
Caption: Click here for additional data file

Paper: PMC8732996
